Gene lists read by software from the paper's tables and supplementary files (Rummagene). Names were converted to human gene symbols, whatever the organism studied; row order is not kept.

Genes (7): ICAM1, GAPDH, TK1, RRM2, TOP2A, ZWINT, GINS1
Column: etm-22-01-10216.nxml--Gene
Caption: be essential genes for IVIG treatment of KD. The hub genes are presented in **Table VII**  Genes in the highest-scoring gene cluster (Cluster 1) processed by MCODEZWINTRRM2KIF11KIF4ACCNB1E2F8TPX2TOP2ANUSAP1MCM2DLGAP5TK1UHRF1NDC80PTTG1GINS1FAM83D

Genes (17): KIF11, ZWINT, CCNB1, KIF4A, TPX2, E2F8, DLGAP5, SACK1D, TOP2A, PTTG1, TK1, NUSAP1, RRM2, NDC80, UHRF1, GINS1, MCM2
Column: etm-22-01-10216.nxml--Gene_node_ID

Paper: PMC8145699
